Paper: PMC7678100 (part 2 of 2)
Source: Rummagene, which extracts columns of genes from supplementary tables. Genes are given as human symbols even where the study used another organism, and not in the table's order.

Column: 12920_2020_823_MOESM1_ESM.xlsx-AP-2γ_-_cancer_vs_non_-cancer-Unnamed_48; 12920_2020_823_MOESM1_ESM.xlsx-AP-2γ_-_PAM50-Unnamed_48
Caption: content of modules from particular analysis type has been summarized in the Additional file **1**  Additional file 1. Content of modules from particular Monocle3 approach
Genes (91): ARFGEF2, UBE2V1, PEDS1, PCMTD2, TPD52L2, RAB22A, ELMO2, CST3, SRC, ARFGAP1, ZCCHC3, NCOA3, PHF20, TGIF2, ZNF341, TAF4, STK35, GSS, CHD6, PYGB, SAMD10, MMP24, ENTPD6, PTPN1, ZFP64, ACSS2, ZMYND8, CEP250, CTNNBL1, RRBP1, OGFR, ZNF217, B4GALT5, ADNP, STK4, DNAJC5, SS18L1, PFDN4, ZNF512B, ATRN, RTEL1, ZHX3, GNAS, ZGPAT, GMEB2, UCKL1, PIGU, RALY, DNAAF9, PXMP4, AHCY, TCFL5, KIF16B, BCL2L1, DIDO1, RIN2, PPP1R3D, MAVS, DTD1, CDS2, RBM38, TASP1, VAPB, SLC35H1, DPM1, DYNLRB1, ATP9A, ABHD12, CABLES2, SDC4, PLCG1, PTPRA, CHMP4B, CBFA2T2, SLC9A8, TRPC4AP, RPRD1B, XRN2, NCOA6, TCEA2, NECAB3, DLGAP4, SLC23A2, PRPF6, PSMF1, YTHDF1, ITCH, HM13, SNX5, TOP1, OSBPL2

Column: 12920_2020_823_MOESM1_ESM.xlsx-AP-2γ_-_cancer_vs_non_-cancer-Unnamed_54; 12920_2020_823_MOESM1_ESM.xlsx-AP-2γ_-_PAM50-Unnamed_54
Caption: content of modules from particular analysis type has been summarized in the Additional file **1**  Additional file 1. Content of modules from particular Monocle3 approach
Genes (85): VMAC, MCOLN1, AP3D1, STX10, AKAP8L, REXO1, PRKACA, KDM4B, DDA1, MED26, WIZ, DPP9, TPM4, TNPO2, ABHD8, PTBP1, SMARCA4, ELL, BSG, MAST3, PRDX2, SCAMP4, OAZ1, GNB1L, RFX1, MLLT1, HAUS8, BRD4, SBNO2, GIPC1, CC2D1A, ZBTB7A, ILF3, MKNK2, DNM2, PKN1, RAB3A, TCF3, STK11, POLRMT, DNMT1, EVI5L, PNPLA6, MIER2, CARM1, C19orf25, BTBD2, NR2F6, BRME1, ELAVL1, MRPL34, LSM4, PIK3R2, NFIX, SSBP4, SF3A2, KEAP1, KLF16, UPF1, ZNF627, DAZAP1, WDR18, CRTC1, ARID3A, DOT1L, ANO8, NFIC, GATAD2A, MYO9B, GTPBP3, FZR1, PIP5K1C, ECSIT, LONP1, CSNK1G2, HOOK2, ZNF653, EPS15L1, RANBP3, TECR, ARHGEF18, ZSWIM4, CDC37, DNAJB1, SH3GL1

Column: 12920_2020_823_MOESM1_ESM.xlsx-AP-2γ_-_cancer_vs_non_-cancer-Unnamed_60; 12920_2020_823_MOESM1_ESM.xlsx-AP-2γ_-_PAM50-Unnamed_66
Caption: content of modules from particular analysis type has been summarized in the Additional file **1**  Additional file 1. Content of modules from particular Monocle3 approach
Genes (77): SUMF1, PCBP4, PLXNB1, SEC22C, IL17RC, P4HTM, ATG7, HDAC11, CTDSPL, GLB1, BTD, ACAA1, EXOSC7, VGLL4, OGG1, OSBPL10, KAT2B, PTPN23, TSEN2, ABHD14B, UBE2E1, MAP4, TEX264, ARIH2, STT3B, NBEAL2, TBC1D5, MAPKAPK3, XPC, GPD1L, ACVR2B, ANKRD28, CTNNB1, FOXP1, TRAK1, ULK4, NR2C2, ABHD14A, FYCO1, LSM3, HEMK1, PXK, SHISA5, WDR6, VHL, IP6K1, ABHD6, RAD18, UQCRC1, ALAS1, DHX30, SLC25A26, ATXN7, FLNB, LAMB2, SNRK, PLCD1, FHIT, NEK4, IQSEC1, ARL6IP5, ARHGEF3, LARS2, DALRD3, RNF123, SUCLG2, DAG1, IP6K2, LIMD1, CCDC12, GNAI2, ZDHHC3, ANO10, TGFBR2, PRKCD, MAGI1, THOC7

Column: 12920_2020_823_MOESM1_ESM.xlsx-AP-2γ_-_cancer_vs_non_-cancer-Unnamed_66; 12920_2020_823_MOESM1_ESM.xlsx-AP-2γ_-_PAM50-Unnamed_84
Caption: content of modules from particular analysis type has been summarized in the Additional file **1**  Additional file 1. Content of modules from particular Monocle3 approach
Genes (68): DVL3, ATP13A3, ACAP2, BDH1, VPS8, PCCB, CBLB, TMCC1, CHCHD6, DLG1, GMPS, KPNA1, MFSD1, RYK, MCCC1, CPOX, RPN1, RUVBL1, LRCH3, RSRC1, LNP1, TBL1XR1, MED12L, PAK2, PIGX, BBX, CCDC50, NCEH1, RAB43, B3GNT5, ZBTB38, NMD3, PCYT1A, ZXDC, EEFSEC, ATP1B3, SLC12A8, PIK3CB, PLOD2, RAB7A, FNDC3B, TMEM44, GSK3B, ECE2, CEP70, ITGB5, FYTTD1, MRPS22, IFT122, TPRA1, RAB6B, TFDP2, CRYBG3, PDIA5, SIAH2, MSL2, ATP11B, EIF4G1, TNK2, SLC41A3, ABCC5, PLXNA1, PARL, YEATS2, MBNL1, PIGZ, STAG1, RNF13

Column: 12920_2020_823_MOESM1_ESM.xlsx-AP-2γ_-_cancer_vs_non_-cancer-Unnamed_72; 12920_2020_823_MOESM1_ESM.xlsx-AP-2γ_-_PAM50-Unnamed_90
Caption: content of modules from particular analysis type has been summarized in the Additional file **1**  Additional file 1. Content of modules from particular Monocle3 approach
Genes (66): MGAT1, HDAC3, NSD1, SIL1, CATSPER3, MAPK9, RBMX, ATOX1, HEXB, FBXW11, HSD17B4, P4HA2, CTNNA1, IPO11, PCBD2, COMMD10, GALNT10, ARL15, CPEB4, ERGIC1, CDKL3, CLTB, KIF2A, PAM, MFAP3, POLK, NDST1, ARB2A, NPM1, MSH3, TNPO1, FBXL17, RUFY1, SSBP2, DTWD2, PRELID2, ARHGAP26, UBE2D2, RNF44, RNF130, PFDN1, GRK6, RNF145, TBC1D9B, TNIP1, CANX, TBCA, APC, TCOF1, RMND5B, DIAPH1, UIMC1, ATG10, LARP1, AP3B1, N4BP3, MATR3, VDAC1, DBN1, CAST, NLN, BTF3, ZNF618, MRPS27, ZSWIM6, FCHO2

Column: 12920_2020_823_MOESM1_ESM.xlsx-AP-2γ_-_cancer_vs_non_-cancer-Unnamed_78; 12920_2020_823_MOESM1_ESM.xlsx-AP-2γ_-_PAM50-Unnamed_96
Caption: content of modules from particular analysis type has been summarized in the Additional file **1**  Additional file 1. Content of modules from particular Monocle3 approach
Genes (64): RPH3AL, CHD3, PCDHGB4, TP53, PCDHGA2, MPRIP, WNT9A, PCDHGA9, B9D1, CAMTA2, SLC43A2, PCDHGA3, SACK1G, MAP2K3, TIMM22, PCDHGB2, PCDHGA4, LLGL1, CAMKK1, PCDHGA5, WDR81, MNT, PCDHGB5, ADORA2B, PCDHGA7, EPN2, TOM1L2, ATPAF2, MYH10, RAI1, B4GALNT3, PCDHGA8, KDM6B, PCDHGB6, PCDHGA6, PCDHGA1, PITPNM3, MYO1C, MINK1, VPS53, USP22, CDRT4, NCOR1, STX8, PCDHGB3, PEMT, SGSM2, ZZEF1, PCDHGB1, MYBBP1A, PIGL, NXN, RAP1GAP2, DPH1, MYO15A, FLII, ABR, SMG6, SLC25A35, MPDU1, PAFAH1B1, ANKFY1, C17orf100, ITGAE

Column: 12920_2020_823_MOESM1_ESM.xlsx-AP-2γ_-_cancer_vs_non_-cancer-Unnamed_84; 12920_2020_823_MOESM1_ESM.xlsx-AP-2γ_-_PAM50-Unnamed_108
Caption: content of modules from particular analysis type has been summarized in the Additional file **1**  Additional file 1. Content of modules from particular Monocle3 approach
Genes (45): PTK2B, SLC25A37, ERICH1, LETM2, ENTPD4, C8orf58, TNFRSF10B, KIF13B, ERI1, MTUS1, BIN3, HMBOX1, FBXO16, LEPROTL1, GSR, XKR6, PDLIM2, SORBS3, SLC39A14, MFHAS1, PSD3, DPYSL2, IKBKB, PLEKHA2, EIF4EBP1, RAB11FIP1, MCPH1, CTSB, TUSC3, BMP1, ZNF395, MSRA, ARHGEF10, EXTL3, CLN8, RBPMS, FHIP2B, ELP3, BNIP3L, PINX1, INTS9, DOCK5, RHOBTB2, SH2D4A, MTMR7

Column: 12920_2020_823_MOESM1_ESM.xlsx-AP-2γ_-_cancer_vs_non_-cancer-Unnamed_90
Caption: content of modules from particular analysis type has been summarized in the Additional file **1**  Additional file 1. Content of modules from particular Monocle3 approach
Genes (25): LY6E, SP100, ISG20, STAT1, PARP10, SECTM1, TMEM229B, ISG15, TRIM14, DDX60L, ZBP1, HSH2D, LGALS3BP, NLRC5, PLEKHG2, PML, IFI16, MOV10, PXT1, ABCD1, PATL2, OTOF, RHOC, ZNFX1, RNF213

Column: 12920_2020_823_MOESM1_ESM.xlsx-AP-2α_-_PAM50-Unnamed_6
Caption: content of modules from particular analysis type has been summarized in the Additional file **1**  Additional file 1. Content of modules from particular Monocle3 approach
Genes (494): CSNK1D, EXOC2, CBLN3, BCL9L, EHBP1, FER, SFMBT2, PPM1B, TCP11L1, ARHGAP32, PTPN14, STK24, NBAS, NUDT8, ESRRA, ATP11A, RHBDF2, PACSIN3, FANCE, MGAT5, CPT1A, C2CD3, GIT1, PHF12, SLC5A6, TTC7A, PCSK7, RAB30, RABGAP1L, PLEKHM1, PSMA1, RREB1, CNNM3, PLEKHH3, LIMS1, TRIM37, GAB2, TFDP1, HSP90AB1, DCPS, FKBP2, SRF, SLC25A10, SBF2, OTUB1, SLC7A1, CLPB, ZFAND3, RAB5C, PCCA, MBNL2, HIPK3, ACLY, PKP4, LRCH1, AHNAK, RPTOR, PGAP3, C6orf89, DDX10, FADS1, CCDC47, DCUN1D2, TSC22D1, BRWD1, TMEM80, PPARGC1B, XPO4, HLCS, PARP4, ERN1, UBE2O, CD59, OSBPL5, CLASP1, E2F3, WBP1, RBMS1, RPS6KB2, STOX2, HMGA1, QRICH2, PDE4A, PPP2R5B, SH3BP4, UNK, IL6R, MLLT6, NPLOC4, GPR137, UVRAG, FADS2, PTPN4, AP2A2, WDR74, ANKS1A, RNPEPL1, LRRFIP1, LCOR, SLC25A12, NFYA, SIPA1, RAD9A, TAF1B, ACSL3, AAK1, ATM, PGS1, GOSR2, CD81, NUMA1, NF1, CRYL1, AMOTL1, FOXO4, KDM2A, ZDHHC24, FOXP4, FARP1, TBCD, DIS3L2, CTDSP1, METTL8, NQO2, DNPEP, SEMA4C, TAPBP, RCN1, MCF2L, LCLAT1, UBAC2, TRAM2, PTMA, BAIAP2, YAP1, GFOD1, VRK2, TMBIM1, PLCB3, ARHGEF7, USP32, SPATA20, NMT1, KIF13A, CBX8, LTBP3, ANKRD44, ATF2, TOP6BL, ZRANB3, IPMK, TRPT1, PPP1R9B, NHERF1, SPOP, NFE2L2, ACER3, AGAP1, THADA, MRPL33, CFL1, BCAS3, TBC1D16, MRPS9, ITSN1, DDB1, RASSF7, TRIO, TCIRG1, EXT2, CCND3, GPR157, CHID1, SUPT3H, GALK1, DGKD, SERGEF, PPP1CA, POLD3, CD151, CARS2, NARS2, PSMG4, FBF1, LATS2, SLC29A1, DNAJC7, SRBD1, SLC9D1, SPR, ING5, NR6A1, CLNS1A, ING1, PPP1R14B, DPP3, ADARB1, MSL1, SIK2, HEXIM2, LASP1, DTNB, PCTP, EPB41L5, MRPL11, HS1BP3, DAGLA, PNMT, WDR12, FBXO41, PER2, GAS6, FAM168A, LPP, RASA3, TANC1, SLC38A12, ZNF710, PCGF2, MSH6, HEATR6, ALKBH3, NFATC2, STARD3, SP3, YPEL2, MADD, STRADA, BAD, CREB1, PRPSAP1, TLCD1, NADSYN1, LRRC56, INPPL1, NHEJ1, FBXO11, ELF1, MTA3, MAP3K13, TEX14, PARVA, TEX2, TMEM63B, GRB2, AR, TLK2, NDUFA10, CAB39L, CBX4, FOXO1, FARS2, SPOPL, HSD17B12, SPATS2L, DTNBP1, RAB11FIP5, PDIA6, TANK, LRP5, ATP6V1E2, MAST4, CAPN1, ATP7B, PPM1D, DEAF1, MACROD1, TMEM131, HIVEP1, TET3, ASPSCR1, NUDT22, PCNT, PACS1, PFKL, MAP4K4, NFKBIE, PDK2, AFAP1, LDLRAD3, HDLBP, PPARD, TRIM44, TEAD1, FOXK2, RAD54L2, RECQL5, MTA2, EHBP1L1, FEZ2, ANAPC11, UBE2E3, PNKD, CDC42EP4, CPD, PIP4K2B, CCDC93, PRKAR1A, APPBP2, FLOT2, MYO18A, DGKH, TRIM47, RNASEH2B, JARID2, MSI2, PDS5B, QTGAL, SEC14L1, AKAP1, AMBRA1, ARHGDIA, D2HGDH, C2CD2, LRRC45, RPS6KB1, PARD3B, PRDM11, CCDC57, CEBPZ, MAP3K11, FAM117A, MARK2, HDAC5, KLF7, TMEM135, ZNF827, MAML2, ARAP1, RDX, TUBD1, RTN4, ARHGEF17, SIGIRR, HELZ, GPD2, HIBCH, ANKRD39, MED24, CLYBL, RXRB, TFEB, SPHK1, FASN, SSH2, CLIC1, AGPAT3, LRTOMT, TEAD3, GNA13, WIPF2, SCD, MXRA7, MEN1, TAF15, SSH3, DNAJC4, TPCN2, ZBTB20, EML3, DUSP28, COMMD1, THRA, RASSF3, VPS37C, DUSP22, INPP4A, ACVR1, APLF, PPM1G, DCAKD, SLC19A1, CYB561, RHOQ, PTDSS2, NAGLU, PRX, FMNL2, CYTH1, AP2B1, DHX8, NCOA2, CDK2AP2, DGKZ, UXS1, RNF214, LSS, SERINC5, MIPEP, RELA, TJAP1, WWTR1, ZNF652, TSSC4, ANKMY1, FRS3, VPS54, HMGB1, CDYL2, SLC39A11, DNMT3A, SKA2, STARD13, TBC1D22B, RB1, WWC2, SF1, EPC1, AGBL5, BPHL, STIM1, DOCK9, ELK3, ACACA, SLC39A7, IFT88, PCYT2, UBTF, ACBD4, CDYL, PITPNM1, TRIM65, NCK2, RFX3, POLR2L, FAM89B, MAP3K3, ADCY3, XRCC5, RALGAPA2, SERTAD2, PECR, LMTK2, NAGK, EHMT2, PRIM2, PLEKHB2, SCYL1, ATXN1, G6PC3, FARP2, SF3B2, ERBB2, ARMC9, EHD1, CLOCK, KAT5, PCGF1, PTK7, SLC38A10, CASKIN2, TUBGCP3, HDAC4, QTMAN, BSCL2, BIRC6, VEGFB, CSTPP1, NEK8, WDFY2, IFT54, MRPS23, PLEKHM3, RALB, ILK, MAPK14, BTBD9, RARA, NFE2L1, HGS, MREG, EXOC6B, SPATA13, DENND1B, SOBP, MOB2, SAP30BP, CFLAR, CDKAL1, CUEDC1, ZFTA, TSEN54, REL, RAB20, ACTG1, DDAH2, NUCB2, GRTP1, NCOA1, KCND3, LYRM4, ATG16L1, DNAJC15, REST

Column: 12920_2020_823_MOESM1_ESM.xlsx-AP-2α_-_PAM50-Unnamed_12
Caption: content of modules from particular analysis type has been summarized in the Additional file **1**  Additional file 1. Content of modules from particular Monocle3 approach
Genes (299): RXRA, DBNDD1, STXBP1, IL11RA, NPAS1, PBX3, FANCC, EEF1G, SAE1, TIMM50, GALT, ZNF552, MARK4, PTCH1, NUP210, ST6GALNAC4, DIAPH3, RPS2, CATSPERG, RPL23A, CRAT, AKT1S1, CIMIP2A, NANS, MVD, NEK6, ACTN4, NOSIP, RPL3, INVS, MAPK8IP3, BCAR1, KIAA0513, PSRC1, WDR5, TRAF2, GALNS, ANAPC2, PHPT1, TPRN, RANBP10, ZCCHC14, NR1H2, SERTAD3, ZNF19, ITPKC, VASP, ZNF526, TCF25, MAMDC4, CMIP, GARRE1, CSAD, ARRDC1, ABCG1, ATG16L2, GTF3C5, ABCA1, MTAP, NOTCH1, PTRH1, LCN12, FOXM1, PTGES2, PKN3, PRDM12, CFDP1, CTCF, BLVRB, GRAMD1A, CENPT, VAC14, POLR1G, GLG1, C19orf47, ADAMTS13, ABL1, FAM120A, EZH2, ANKRD11, GARNL3, YIF1B, SH3GLB2, RAD51, SLC12A4, ECH1, LIG1, PHLDB3, POC1A, TTLL3, DAB2IP, ARHGEF1, AP2A1, CCNF, AMFR, NACC2, RAD23B, MYO15B, BRD3, CORO2A, PPP1R12C, PTTG1, PNPLA7, ABCA2, SPTAN1, PPP5C, MAP1LC3B, SPHK2, STOM, BANP, MBTPS1, DENND1A, NAPA, STX1B, STRBP, PLCXD1, WWOX, DBP, STRN4, BCAT2, AUH, POLD1, ZNRF1, GABBR1, CHD9, ZNF586, SLC27A4, NUTF2, ZNF382, EML2, MAPKAP1, RALGDS, CDT1, RAPGEF1, CIC, USP10, RUVBL2, PAK4, PPP1R13L, SPG7, DCST2, MAN1B1, ZNF581, SLC9A5, PRMT1, RBMX, CDC6, DRC4, BCKDHA, SPC24, RNF38, TACC3, ANKRD27, LCAT, POLA2, CCDC106, CPNE2, LENG8, USP20, TJP2, ZBTB45, ZDHHC7, CAMSAP1, GYS1, ZFHX3, RSPRY1, CDK10, NUP93, ZNF219, MYBL2, MED27, CAPN12, EHMT1, FIZ1, ETV2, MBOAT7, SIPA1L3, CTNNAL1, TBC1D2, CDC14B, ERCC1, MMP15, ST6GALNAC6, MC1R, TRPM4, TK2, ZNF415, CENPA, USF2, RGS3, FCGRT, VAV2, BRIP1, GNAQ, APRT, RPL22, PHKB, EXD3, HNRNPL, SRRM5, RPL28, CLSPN, TK1, DDB2, WWP2, N4BP1, CIT, EIF3K, SNAPC4, PHF19, CCDC97, PVR, NOXA1, KIFC3, SYMPK, PPP6C, PKMYT1, EEIG1, KANK1, CCDC154, FNBP1, RPL36, SPIN1, CYBA, GPR107, ITFG1, E2F2, ZNF787, DNAH1, ZMYND19, ATP6V0D1, U2AF1L4, LRRC8A, RPL13, TP73, CDKN2C, QSOX2, TMEM8B, U2AF2, MXD3, PLA2G15, FXN, CCDC61, STMN1, CCDC102A, TEAD2, KDM4C, ASF1B, RALGPS1, TRADD, BRCA1, TTLL11, AGPAT2, C21orf58, CDC25B, FTO, GOLGA2, AKT2, CIZ1, BRD10, ZC3H4, ZNF628, CENPP, PNKP, POMT1, MRRF, ACSF3, NTN5, RPS9, NCS1, PHF2, OPA3, NFX1, ST3GAL2, BTBD19, TRIM14, SARS2, WDR27, E2F1, NINJ1, MSH5, CALM3, RBL2, DMPK, SEC16A, SPIRE2, FHOD1, BCAM, ZNF444, GFOD2, NCAPD2, CEP72, COTL1, PRRT2, ZC3H18, TERF2, BICD2, FBXO31, DEDD2

Column: 12920_2020_823_MOESM1_ESM.xlsx-AP-2α_-_PAM50-Unnamed_18
Caption: content of modules from particular analysis type has been summarized in the Additional file **1**  Additional file 1. Content of modules from particular Monocle3 approach
Genes (105): AP3D1, SCAMP4, RAB3D, CRTC1, OAZ1, PIAS4, NDUFA11, KLHL26, SBNO2, PCDHAC1, ARID3A, ZNF627, ILF3, TNPO2, DNMT1, CCDC124, LRRC8E, STX10, SLC27A1, MYO9B, PCDHA3, PCDHA4, GATAD2A, MKNK2, MED16, PCDHA6, STK11, RANBP3, UPF1, PCDHA5, PCDHA13, CSNK1G2, PLEKHJ1, PCDHA10, VMAC, PCDHA7, KEAP1, MRPL34, PEX11G, BSG, DOT1L, PCDHA11, KLF16, PIK3R2, MAST3, ATP13A1, EVI5L, BTBD2, PCDHA12, ARHGEF18, SH3GL1, PRDX2, RFX1, HAUS8, PKN1, SPPL2B, LMNB2, ABCA7, WIZ, PCDHA2, TRIP10, CIRBP, ZNF653, GNB1L, DPP9, ELL, AKAP8L, MLLT1, BRME1, SF3A2, DNM2, ECSIT, HOOK2, PTBP1, PCDHA9, PCDHAC2, THOP1, TCF3, MED26, NR2F6, TECR, GNA11, EPS15L1, WDR18, LONP1, PRDM15, KDM4B, ABHD8, MAP2K7, CARM1, PCDHA8, SSBP4, DAZAP1, BRD4, GPX4, NFIC, PIP5K1C, ZBTB7A, CNN2, REXO1, LSM4, TMEM205, PCDHA1, PGPEP1, NFIX

Column: 12920_2020_823_MOESM1_ESM.xlsx-AP-2α_-_PAM50-Unnamed_24
Caption: content of modules from particular analysis type has been summarized in the Additional file **1**  Additional file 1. Content of modules from particular Monocle3 approach
Genes (94): PEX14, MTHFR, PARK7, CAPZB, VPS13D, RERE, EPB41, LRRC8D, DNAJC16, ZMYM6, ZDHHC18, HDAC1, EBNA1BP2, CTNNBIP1, HS2ST1, NIPAL3, RPS6KA1, ARID1A, EFHD2, TMTC2, TRAPPC3, RNF220, CAMTA1, PUM1, POMGNT1, GPR153, ARHGEF19, PRKCZ, JAG2, ST3GAL3, ACAP3, FAF1, AK2, ZNF362, AGRN, SKI, TRIM33, NADK, MAP7D1, TRIM62, OSBPL9, NPHP4, TMCO4, PTP4A2, UBE4B, ACOT7, RAP1A, LUZP1, CLSTN1, RCC2, DVL1, MIB2, H6PD, ZBTB17, CDC14A, PHC2, CASZ1, ERI3, BCOR, SSU72, OMA1, EIF4G3, LAMA5, PLEKHG5, KIAA0319L, PPIE, GNB1, SPEN, FOXJ3, HIPK1, SLC9A1, NOC2L, STK40, MKNK1, RSBN1, SSBP3, WDTC1, ZBTB40, PUSL1, JAK1, TESK2, CAPZA1, AHDC1, PRDM2, DHRS3, PLEKHM2, MAST2, TMEM53, CC2D1B, VWA1, LDLRAP1, CROCC, GNG12, C1orf159

Column: 12920_2020_823_MOESM1_ESM.xlsx-AP-2α_-_PAM50-Unnamed_30
Caption: content of modules from particular analysis type has been summarized in the Additional file **1**  Additional file 1. Content of modules from particular Monocle3 approach
Genes (78): AXIN1, NTHL1, USP7, LITAF, ADCY9, PARN, TSC2, NMRAL1, STUB1, CARHSP1, ROGDI, TRAP1, BFAR, KATNIP, MPV17L, GTF3C1, RNF40, ARHGAP17, KREMEN2, PAQR4, WDR90, MGRN1, IQCK, IFT140, BCL7C, SRCAP, METRN, LCMT1, ZNF213, RABEP2, ERI2, JMJD8, XPO6, TBC1D24, CLEC16A, EEF2K, PKD1, SNX29, COG7, GLYR1, PIGQ, HCFC1R1, ZNF263, RAB11FIP3, CREBBP, NDUFB10, TFAP4, CORO7, HAPSTR1, NTN3, TBL3, WFIKKN1, SMG1, TNRC6A, MAZ, LMF1, CHTF18, ORAI3, RNF151, RAB26, PHKG2, EME2, RHBDF1, RAB40C, FBXL19, E4F1, MVP, FAHD1, UNKL, TXNDC11, ZNF598, NSMCE1, ZNF747, GFER, MAPK3, WDR24, PRR14, NHERF2

Column: 12920_2020_823_MOESM1_ESM.xlsx-AP-2α_-_PAM50-Unnamed_36; 12920_2020_823_MOESM1_ESM.xlsx-AP-2α_-_PAM50-Unnamed_42
Caption: content of modules from particular analysis type has been summarized in the Additional file **1**  Additional file 1. Content of modules from particular Monocle3 approach
Genes (73): ZC3H7B, TTC28, SFI1, ZDHHC8, COMT, CYB5R3, CECR2, POLR2F, PI4KA, KREMEN1, TCF20, BID, TMEM184B, CSNK1E, TBC1D22A, OSBP2, PPM1F, MTMR3, LMF2, PLA2G6, SH3BP1, CLTCL1, SLC35E4, CABIN1, TRIOBP, RTN4R, DEPDC5, CDC42EP1, KIAA1671, TPST2, NCAPH2, ARSA, PITPNB, MICAL3, PICK1, TEF, ACO2, JOSD1, SREBF2, EP300, PATZ1, ASCC2, ATXN10, CERK, BCR, TBC1D10A, PRR5, RNF215, GAS2L1, TXNRD2, EWSR1, AP1B1, PARVB, TNRC6B, SLC25A1, MYH9, TTLL1, MED15, GGA1, POLR3H, PACSIN2, MPST, LIMK2, DGCR2, NF2, PLXNB2, SBF1, ATF4, ARVCF, GRAMD4, RPS19BP1, TOM1, SMARCB1

Column: 12920_2020_823_MOESM1_ESM.xlsx-AP-2α_-_PAM50-Unnamed_48
Caption: content of modules from particular analysis type has been summarized in the Additional file **1**  Additional file 1. Content of modules from particular Monocle3 approach
Genes (72): GALK2, SERF2, MGA, SEMA4B, MYO5A, TTC23, FURIN, RORA, ANP32A, ZNF609, CIB2, CRTC3, BMF, PPIB, MAP2K5, AKAP13, BAHD1, SIN3A, CSNK1G1, CD276, TLE3, DMXL2, CLN6, VPS18, CHSY1, NPTN, AVEN, ETFA, TMED3, RAB11A, SNX1, TCF12, ARNT2, LRRK1, RPP25, IGF1R, PPCDC, CSK, UNC45A, CYFIP1, TLN2, PTPN9, GLCE, MAPKBP1, SNX22, JMJD7-PLA2G4B, TJP1, NEDD4, SPTBN5, SCAMP2, NEO1, EHD4, ADAMTS17, CLK3, ZNF280D, CHD2, HMG20A, HERC2, DNAJC17, MYO1E, MEF2A, MAPK6, CDIN1, TBC1D2B, ABHD2, SMAD3, ULK3, IQGAP1, SCAPER, IVD, ARID3B, PDE8A

Column: 12920_2020_823_MOESM1_ESM.xlsx-AP-2α_-_PAM50-Unnamed_54
Caption: content of modules from particular analysis type has been summarized in the Additional file **1**  Additional file 1. Content of modules from particular Monocle3 approach
Genes (70): DOCK1, BAG3, PDZD7, PWWP2B, VTI1A, CHST3, BTRC, USP54, CPEB3, MGMT, CCDC6, DNMBP, SUFU, ANXA11, DNAJB12, ZMIZ1, CUEDC2, RGS10, ECHS1, TSPAN14, TACC2, BMPR1A, LZTS2, DIP2C, TRIM8, CISD1, SGPL1, CCNY, GSTO1, LDB1, ARID5B, PARD3, SGMS1, ZNF438, HK1, MYOF, SIRT1, TET1, STK32C, CAMK2G, VDAC2, OPHN1, HNRNPF, LRRC27, PTEN, JMJD1C, MXI1, INPP5A, UBTD1, GBF1, KAZALD1, TUBGCP2, LRRC20, CTBP2, SFXN3, RRP12, NFKB2, ASCC1, IDE, ADK, LHPP, ITGB1, CNNM2, DLG5, MLLT10, ARHGAP21, PAOX, INPP5F, TCF7L2, MAPK8

Column: 12920_2020_823_MOESM1_ESM.xlsx-AP-2α_-_PAM50-Unnamed_60
Caption: content of modules from particular analysis type has been summarized in the Additional file **1**  Additional file 1. Content of modules from particular Monocle3 approach
Genes (69): EIF4E3, PTPRG, HDAC11, SHISA5, SLC25A26, MON1A, CTNNB1, NT5DC2, TRAK1, CTDSPL, WDR82, DUSP7, EXOSC7, IP6K1, ALS2CL, TGFBR2, ATG7, UBE2E1, OSBPL10, NBEAL2, MYD88, PRKCD, PLCD1, ACAA1, TEX264, SUMF1, CMTM8, SUCLG2, VGLL4, ARL8B, ABHD14B, TREX1, LIMD1, ABHD14A, ARHGEF3, FHIT, NEK4, SHQ1, FLNB, SNRK, VHL, HYAL3, GNAI2, RAD18, GLB1, LARS2, ULK4, KAT2B, TBC1D5, IL17RC, UBE2E2, NISCH, ANO10, ATRIP, MAPKAPK3, AMT, IQSEC1, NKIRAS1, MAGI1, STT3B, GPD1L, PCBP4, CCDC12, BTD, ARIH2, ATXN7, MAP4, FOXP1, NR1D2

Column: 12920_2020_823_MOESM1_ESM.xlsx-AP-2α_-_PAM50-Unnamed_66
Caption: content of modules from particular analysis type has been summarized in the Additional file **1**  Additional file 1. Content of modules from particular Monocle3 approach
Genes (64): HIP1, ATXN7L1, SLC25A13, TYW1B, LMBR1, TMUB1, ARPC1B, FBXO24, BRI3, CDK5, CUX1, ZNF277, SND1, ESYT2, POR, SLC12A9, ST7, EPHB4, CREB3L2, AP1S1, LUC7L2, ABCB8, TECPR1, KCTD7, PRKRIP1, ZNF775, HBP1, RHBDD2, IMPDH1, IMMP2L, COG5, SLC37A3, EXOC4, MKLN1, IFRD1, PRKAG2, SRPK2, ARPC1A, AHCYL2, LRCH4, DYNC2I1, DNAJB6, AGK, UBE2H, SLC4A2, TSC22D4, NAA38, NRF1, HIPK2, CHCHD3, GIGYF1, LIMK1, UBE3C, GALNT11, PLOD3, ZNF862, GNB2, AGFG2, GTF2IRD1, WDR91, BAZ1B, SMURF1, AGAP3, PNPLA8

Column: 12920_2020_823_MOESM1_ESM.xlsx-AP-2α_-_PAM50-Unnamed_72
Caption: content of modules from particular analysis type has been summarized in the Additional file **1**  Additional file 1. Content of modules from particular Monocle3 approach
Genes (63): CCDC85C, SYNE2, TECPR2, FOXN3, PPP2R5C, GPHN, HIF1A, DYNC1H1, GMPR2, ACIN1, ITPK1, ZFYVE21, RPS6KA5, NEDD8, ZBTB25, MTA1, GDAP1, JDP2, POMT2, BRF1, SOS2, RPS6KL1, MAP4K5, PLEKHG3, C14orf93, YY1, AP1G2, MNAT1, SLC25A29, WDR25, HSP90AA1, KHNYN, FUT8, DCAF4, SETD3, PPP2R5E, PPP1R13B, SLC25A21, BTBD7, ESR2, INF2, NUMB, AP4S1, NUDT14, AKT1, XRCC3, SIVA1, ZNF839, ANGEL1, TRAF3, ZBTB1, SIPA1L1, TTC7B, CDC42BPB, THTPA, KLC1, CCNK, TTLL5, RCOR1, DAAM1, PACS2, NRL, DCAF5

Column: 12920_2020_823_MOESM1_ESM.xlsx-AP-2α_-_PAM50-Unnamed_78
Caption: content of modules from particular analysis type has been summarized in the Additional file **1**  Additional file 1. Content of modules from particular Monocle3 approach
Genes (57): PTP4A3, ZFAT, FBXO32, PDE7A, TMEM64, ATAD2, SLC33A2, GSDMD, MTSS1, CHD7, ZC3H3, JRK, RAB2A, CYRIB, EXT1, OSGIN2, LRRC14, TRAPPC9, RECQL4, RDH10, SHARPIN, GLI4, DENND3, LRRC24, VPS28, RB1CC1, ASAP1, TSNARE1, STK3, SLC45A4, RRS1, OPLAH, OXR1, BOP1, MYC, PABPC1, ZHX2, NBN, NSMCE2, STAU2, PTK2, PRKDC, SACK1H, TOP1MT, TPD52, EEF1D, SCRIB, RHPN1, PLEC, RNF19A, KIFC2, PTDSS1, PPP1R16A, YWHAZ, PUF60, VPS13B, ARHGAP39

Column: 12920_2020_823_MOESM1_ESM.xlsx-AP-2α_-_PAM50-Unnamed_84
Caption: content of modules from particular analysis type has been summarized in the Additional file **1**  Additional file 1. Content of modules from particular Monocle3 approach
Genes (56): PHACTR2, MTHFD1L, DCBLD1, ARID1B, FAM120B, IFNGR1, ARHGAP18, TBP, RNGTT, REV3L, TRAF3IP2, IMPG1, SYNJ2, MAP3K5, PLAGL1, TIAM2, HDAC2, PLEKHG1, RPS6KA2, TULP4, SASH1, FOXO3, ANKRD6, SESN1, SMAP1, ZDHHC14, IGF2R, SYTL3, BCKDHB, EZR, AIG1, CNKSR3, MYO6, PREP, LRP11, TPD52L1, MTRF1L, PDSS2, HACE1, FIG4, UTRN, EPB41L2, CDK19, MDN1, EPM2A, HSF2, HIVEP2, DSE, RNF217, TMEM181, RNASET2, OSTM1, SNX9, NHSL1, PTPRK, ATG5

Column: 12920_2020_823_MOESM1_ESM.xlsx-AP-2α_-_PAM50-Unnamed_90
Caption: content of modules from particular analysis type has been summarized in the Additional file **1**  Additional file 1. Content of modules from particular Monocle3 approach
Genes (54): VPS53, SLC43A2, RILP, PEMT, RNF167, SREBF1, SACK1G, ADORA2B, NXN, ZZEF1, ALX3, SGSM2, LLGL1, CDRT4, MNT, STX8, RAI1, NEURL4, MPDU1, MYO15A, TP53, ABR, ITGAE, RAP1GAP2, EPN2, CACNB3, SMG6, ACADVL, MAP2K3, B9D1, FLII, PIGL, CHD3, EIF4A1, PRPF8, PFN1, FXR2, GLOD4, WNT9A, CAMKK1, TOM1L2, MPRIP, DTD1, MYH10, TRPV3, KDM6B, NDEL1, RPL26, ANKFY1, MYO1C, PITPNM3, MED9, MINK1, RPH3AL

Column: 12920_2020_823_MOESM1_ESM.xlsx-AP-2α_-_PAM50-Unnamed_96
Caption: content of modules from particular analysis type has been summarized in the Additional file **1**  Additional file 1. Content of modules from particular Monocle3 approach
Genes (51): EIF2B5, RAB43, CHCHD6, BDH1, PCYT1A, PAK2, NCEH1, ITGB5, CLCN2, ABTB1, PDIA5, EEFSEC, MRPS22, STAG1, NMNAT3, LNP1, RPN1, FYTTD1, LRCH3, IFT122, TFDP2, FNDC3B, TNK2, MBNL1, ZBTB38, RYK, DVL3, PCCB, TMEM44, MED12L, EIF4G1, KPNA1, TBL1XR1, GSK3B, MCCC1, ABCC5, PIGX, BBX, IFT80, TMCC1, TPRA1, RUVBL1, MFSD1, ACAP2, PLXNA1, ZXDC, AMOTL2, CCDC50, PIK3CB, POLR2H, RSRC1

Column: 12920_2020_823_MOESM1_ESM.xlsx-AP-2α_-_PAM50-Unnamed_108
Caption: content of modules from particular analysis type has been summarized in the Additional file **1**  Additional file 1. Content of modules from particular Monocle3 approach
Genes (23): PCDHGC3, PCDHGB6, PCDHGA5, PCDHGC5, PCDHGB7, PCDHGB3, PCDHGB5, PCDHGA6, PCDHGB1, PCDHGA8, PCDHGB2, PCDHGC4, PCDHGA7, PCDHGA11, PCDHGA9, PCDHGA4, PCDHGA3, PCDHGA2, PCDHGA1, PCDHGA10, PCDHGB4, TAF7, PCDHGA12

Column: 12920_2020_823_MOESM1_ESM.xlsx-AP-2γ_-_PAM50-Unnamed_60
Caption: content of modules from particular analysis type has been summarized in the Additional file **1**  Additional file 1. Content of modules from particular Monocle3 approach
Genes (84): SCAPER, TLE3, UBE2Q2, TMOD3, CRTC3, IVD, MYO5A, MAPK6, EIF2AK4, SMAD3, RAB11A, RAB8B, MAPKBP1, GLCE, CLN6, BAHD1, SEMA4B, SERF2, MYO1E, ZNF592, ZNF609, LRRK1, CSNK1G1, MPI, CYFIP1, DNAJC17, TTC23, AP3S2, ADAMTS17, SNX1, UACA, PPCDC, SIN3A, VPS18, TMED3, CLK3, NEO1, MGA, GNB5, ADAM10, TLN2, CSK, NEDD4, SKIC8, ETFA, CIB2, IQGAP1, USP3, EHD4, SNAP23, CHD2, SNX33, SNRPN, MAP2K5, ANP32A, TJP1, TRPM7, LYSMD2, HERC1, PDE8A, TUBGCP5, MORF4L1, DET1, SCAMP2, ARID3B, RNF111, AVEN, PARP16, ABHD2, CHSY1, IGF1R, FAM81A, TCF12, TBC1D2B, GALK2, DMXL2, MEF2A, IDH2, CD276, TMEM62, SHF, AKAP13, ZNF280D, PTPN9

Column: 12920_2020_823_MOESM1_ESM.xlsx-AP-2γ_-_PAM50-Unnamed_72
Caption: content of modules from particular analysis type has been summarized in the Additional file **1**  Additional file 1. Content of modules from particular Monocle3 approach
Genes (74): ADCK1, PACS2, PPP2R5E, FUT8, ZBTB25, PPP2R5C, CCDC85C, C14orf93, FBXO34, HSP90AA1, WDR25, DAAM1, ITPK1, TECPR2, WDR20, BRMS1L, SETD3, DYNC1H1, AP4S1, MTA1, GPHN, ESR2, TTLL5, XRCC3, DCAF5, INF2, CDCA4, KTN1, ZFYVE26, MAX, L2HGDH, KHNYN, MLH3, BCL2L2, HEATR4, BRF1, MNAT1, TTC7B, SYNE2, HIF1A, FOXN3, HOMEZ, SIPA1L1, AKT1, AP1G2, RCOR1, PLEKHG3, CCNK, SPATA7, RALGAPA1, YY1, RPS6KA5, KLC1, OTUB2, MTHFD1, PSEN1, SIVA1, POMT2, NRL, JDP2, CDC42BPB, ATG2B, SLC25A29, PPP1R13B, DCAF4, NUMB, SPTLC2, PTPN21, NUDT14, MAP4K5, MARK3, TRAF3, TDP1, ZFYVE21

Column: 12920_2020_823_MOESM1_ESM.xlsx-AP-2γ_-_PAM50-Unnamed_78
Caption: content of modules from particular analysis type has been summarized in the Additional file **1**  Additional file 1. Content of modules from particular Monocle3 approach
Genes (71): LAPTM4B, ATAD2, PTK2, SHARPIN, KIFC2, BOP1, UTP23, NSMCE2, SCRIB, AZIN1, NBN, ASAP1, TIGD5, PPP1R16A, ARHGAP39, SPAG1, YWHAZ, SACK1H, FBXO32, E2F5, ATP6V1H, DERL1, NSMAF, STK3, PRKDC, EXT1, NUDCD1, PUF60, RNF19A, PLEC, JRK, TMEM64, GLI4, TSNARE1, ADCK5, ZFTRAF1, HSF1, SLC45A4, ZNF34, PTP4A3, LRRC24, OXR1, WWP1, ZHX2, NTAQ1, ZFAT, OPLAH, GSDMD, EEF1D, PDE7A, TPD52, PTDSS1, UBR5, CYRIB, LRRC14, DGAT1, VPS13B, TOP1MT, MRPS28, GFUS, MTFR1, RECQL4, CHD7, RHPN1, TRAPPC9, STAU2, MTSS1, ZC3H3, RB1CC1, EIF3H, DENND3

Column: 12920_2020_823_MOESM1_ESM.xlsx-AP-2γ_-_PAM50-Unnamed_102
Caption: content of modules from particular analysis type has been summarized in the Additional file **1**  Additional file 1. Content of modules from particular Monocle3 approach
Genes (47): ANKS1A, HIVEP1, FANCE, TRAM2, TEAD3, JARID2, TJAP1, LEMD2, TAF8, USP49, LYRM4, EHMT2, MDC1, NFKBIE, ATXN1, DUSP22, MAD2L1BP, FRS3, BTBD9, CDYL, SLC29A1, KLC4, HMGA1, SUPT3H, E2F3, HSP90AB1, FARS2, FOXP4, CCND3, TFEB, NUDT3, PSMG4, TBC1D22B, CDC5L, PPARD, CLIC1, CDKAL1, NQO2, EXOC2, MFSD2B, RXRB, PRP4K, TMEM63B, KIF13A, MRPS18A, TMEM14B, ZFAND3

Column: 12920_2020_823_MOESM1_ESM.xlsx-AP-2γ_-_PAM50-Unnamed_114
Caption: content of modules from particular analysis type has been summarized in the Additional file **1**  Additional file 1. Content of modules from particular Monocle3 approach
Genes (15): LGALS3BP, PLEKHG2, PARP10, NLRC5, OTOF, ISG15, IFI16, MOV10, DDX60L, PML, HSH2D, ABCD1, LY6E, ISG20, PATL2

Column: 12920_2020_823_MOESM1_ESM.xlsx-AP-2γ_-_PAM50-Unnamed_120
Caption: content of modules from particular analysis type has been summarized in the Additional file **1**  Additional file 1. Content of modules from particular Monocle3 approach
Genes (10): PXT1, STAT1, TRIM14, SP100, ZBP1, SECTM1, RNF213, ZNFX1, TMEM229B, RHOC
